Paper: PMC11098031
Gene lists read by software from the paper's tables and supplementary files (Rummagene). Names were converted to human gene symbols, whatever the organism studied; row order is not kept.

Column: oncotarget-15-28585-s003.docx-0-Supplementary_Table_2_Gene_list_for_the_chemogenomic_screen_2
Genes (404): A1BG, AAMDC, ABCA13, ABCC1, ABL1, ACOT11, ACR, ACTB, ADAM29, ADGRA3, ADI1, ADRA2A, AFG1L, AGPAT3, ALG10, AMOT, AMPD2, ANGPTL5, ANKRD52, ANP32B, ANXA11, ARHGAP21, ARHGEF38, ARL2, ASMT, ASPH, ASXL1, ATF7IP, ATL2, ATP8B4, AUNIP, BABAM1, BANP, BCAM, BMP6, BNIP2, BOC, BPIFA2, BRAP, BRCA1, BTG4, BUD13, C10orf120, C1QBP, C1orf159, C21orf58, CA14, CACNG6, CALB2, CALCOCO1, CALM3, CAMKV, CAV3, CAVIN3, CBLN3, CCDC159, CCDC177, CCDC178, CCDC33, CCDC59, CCDC90B, CCR5, CD14, CD302, CD82, CDH18, CDK5R1, CDK9, CEP76, CERS3, CFAP20, CHCHD1, CHD1L, CHRNB3, CLDN15, COL16A1, COL2A1, COL4A5, COPS4, CORO1C, COX7B, CPN1, CPNE8, CPSF1, CPSF6, CREBRF, CRLS1, CTDSPL2, CTNNBL1, CUX2, CXCL5, CYP2E1, CYP39A1, CYP4A22, CYP4F22, DACT1, DAZ3, DBF4, DCBLD2, DCLRE1C, DCUN1D5, DDRGK1, DDX53, DHRSX, DLL1, DLX3, DMC1, DNAAF1, DNAJA4, DNAJC22, DPH2, DUSP10, EDF1, EDNRA, EGR2, EHF, EIF2A, EIF3L, EIF4ENIF1, ELAVL1, ELF1, EML6, ENO2, ENOX1, EOLA1, ERVMER34-1, FAM163B, FANCC, FBLN1, FBXO30, FBXW8, FBXW9, FNDC9, FOXN1, FRRS1, FSIP2, FUS, FZR1, GATB, GDPD1, GDPD5, GHITM, GIGYF2, GLP1R, GLYATL3, GNB5, GNPDA1, GOLGA6D, GPA33, GPN2, GPR107, GPR151, GPR20, GPR68, GRIA3, GSS, GUF1, H2AC20, H2AP, HBG1, HCFC1R1, HDAC3, HDC, HEATR9, HEMK2, HIP1R, HK2, HOOK2, HRNR, ID4, IDH1, IFIT5, IL15, IL27RA, ING1, IQGAP1, IRF3, ISLR, IZUMO2, JHY, JPT1, KCNAB3, KCNJ13, KDM5C, KIF18A, KIF3A, KLC2, KRTAP22-2, KRTAP5-10, KRTCAP2, LCE5A, LHX9, LIPF, LRRC61, LYZL4, MAPK4, MAPKAPK3, MAVS, ME2, MED25, MEIS1, MFAP4, MMP3, MRGPRE, MROH9, MRPL1, MRPL39, MTF2, MTHFD2, MTX1, MVB12B, MXRA8, MYL6B, NDUFA11, NDUFA12, NDUFA2, NDUFAF4, NDUFAF5, NDUFB11, NDUFB2, NDUFB7, NDUFS6, NEFH, NEFL, NEFM, NETO2, NEUROD1, NIPSNAP3B, NOAZFP, NOC4L, NOL4L, NOL9, NRBP1, NTAQ1, NUDC, NUP210L, OR10A6, OR2T4, OR4K5, OR4N5, OR51A4, OR6P1, OR7A5, OR8H1, OS9, OSBPL10, PAGR1, PCDH15, PCDHGB4, PDIA5, PGAM2, PIK3CD, PIP4K2B, PLA2R1, PLCH1, PLPP5, PNKD, PNPT1, PNRC2, POLR2L, POLR3K, PPP1R26, PPP2R3C, PREPL, PRKAR1A, PRR27, PSMB11, PSPC1, PTGES3, PTK2B, PURA, RABGEF1, RAC3, RAD23B, RAF1, RALGPS1, RARS1, RBM45, RBM5, RECQL5, RFX8, RGS10, RHOB, RIPOR1, RLN1, RNF168, RNF208, ROMO1, RPL11, RPL3, RRM2, RTL8C, RTP2, RUFY3, SAMD12, SASS6, SCGB1A1, SCLY, SCN4B, SCN8A, SCRN3, SDHD, SEC63, SEPSECS, SEPTIN9, SGCZ, SH3BP5L, SH3GL2, SHISAL2A, SKA2, SLC22A9, SLC24A2, SLC25A51, SLC38A12, SLC66A3, SLC6A6, SLFN11, SNAPIN, SNTA1, SNX27, SNX7, SOX9, SPARC, SPATS1, SPIRE1, SPOPL, SSR2, ST8SIA6, STAP2, STEEP1, STING1, STK40, SUV39H2, SYS1, TAB2, TACR3, TADA2B, TAFA1, TAFA4, TBXT, TESMIN, TFDP1, THAP2, TIGD7, TIMP4, TJP3, TLX3, TM9SF2, TMA16, TMBIM1, TMEM106B, TMEM132D, TMEM160, TMEM161A, TOP1, TRAPPC2, TRIM31, TRIM44, TRIM46, TRIM72, TRPV5, TSC2, TSPAN12, TSPAN7, TXNDC11, UBE2A, UBE2G2, UGT3A1, UHRF2, UNC13B, UTP11, UVSSA, UXS1, VAV2, VDAC2, VMA21, VPS25, VPS36, VPS51, WDFY4, WDR43, WNT4, XPNPEP3, XRCC3, YARS2, YIPF6, ZBTB7A, ZC3H15, ZDHHC7, ZEB1, ZKSCAN1, ZNF202, ZNF217, ZNF23, ZNF292, ZNF41, ZNF415, ZNF445, ZNF517, ZNF565, ZNF598, ZNF614, ZNF639, ZNF655

Column: oncotarget-15-28585-s003.docx-0-Supplementary_Table_2_Gene_list_for_the_chemogenomic_screen_5
Genes (398): ABCC5, ACO1, ACOT9, ACSL3, ADAD2, ADAM22, ADAMTSL3, ADGRA2, ADIPOR1, ADSL, AK9, AKR1C1, ALAD, ALAS1, ALG8, ALKBH8, AMN, AMY2B, APC2, ARHGAP42, ARHGDIB, ARHGEF19, ARPC4, ASB3, ASIC1, ASXL2, ATCAY, ATF4, ATF6, ATG101, ATP6V1C2, AWAT2, B4GALT3, BAG4, BBC3, BDH1, BORCS8, BTAF1, BTBD19, C10orf95, C11orf21, C17orf75, C1orf35, C4A, C5orf47, C9, CAMK1, CAPN11, CARD8, CCDC158, CCNG1, CCNL1, CCR10, CD276, CDC42BPA, CDC42EP4, CELF1, CES4A, CFAP107, CFAP410, CFAP95, CHD5, CHI3L2, CIMIP2C, CKS2, CLCA4, CLDN14, CLEC12A, CLEC16A, CLNK, CLP1, CMKLR2, CNOT2, COL23A1, COL4A2, COLEC12, COP1, COQ8A, COX16, CP, CPNE6, CPSF3, CPT2, CRISP2, CST11, CWC27, CWF19L1, DAP3, DBF4B, DCAF8, DDX55, DDX6, DEFB132, DENND6B, DHDDS, DLG1, DLK1, DMAC2, DMKN, DNAAF4, DNAH10, DNAJC13, DOCK7, DOLK, DPF2, DPP7, DTX3L, DYRK4, E2F4, ECSIT, ENTPD2, EPHA7, EPOR, ETV3L, EVX1, EZHIP, FAM3C, FANCF, FASTKD1, FBXO47, FGG, FHIP2A, FIRRM, FKBP2, FNBP4, FRG2, FRY, FUT3, FXR1, GABARAPL2, GALNT9, GANAB, GBP5, GFOD1, GMPR, GNPAT, GORASP1, GPC5, GPT2, GRK5, GZMA, HACL2, HDAC4, HEATR3, HERPUD2, HLA-DRA, HRAS, ICOSLG, IFNA10, IFNA4, IGF1R, IGFBP6, IGFLR1, IL10, INPP4B, INSRR, INTS11, ISL1, ITPKB, JADE3, KCNK16, KIAA1755, KIF1C, KIF7, KIFC2, KIR3DL3, KLHL21, KLHL31, KRT15, KRT33A, KRT37, KRT40, KRTAP19-1, KRTAP5-11, KRTAP5-6, LASP1, LCE2A, LHX1, LINGO2, LMAN1L, LMBRD2, LONP1, LPGAT1, LRP10, LRRC1, LRRC14, LSG1, LYPD2, MAGEB3, MARCHF2, MARVELD3, MATCAP1, MBIP, MCAT, MCM3, MCTS1, MDH1, METTL25B, MIGA2, MORC3, MPL, MRPL21, MRPL44, MRPL52, MRPS22, MS4A12, MSI2, MSR1, MTERF1, MUL1, MVD, MYC, MYCBP, MYO16, MYO1C, MYO3A, MYOT, MYSM1, NCS1, NDST3, NDUFAF1, NDUFS3, NIBAN1, NIPA1, NKG7, NKX2-5, NPAS2, NPFFR2, NRDC, NRTN, NT5C1A, NTNG1, NUCB2, OAZ2, OLR1, OMA1, OR1M1, OR2A1, OR2A42, OR4M2, OR52N4, OR6C76, OR8H2, ORMDL2, OSGEP, P2RY12, PCBP2, PCDH7, PCDHB12, PCDHB2, PCDHB3, PDLIM3, PDSS1, PEX13, PEX2, PHF19, PINK1, PITX2, PLK2, PLRG1, POGLUT3, POLR2B, POLRMT, POU2F1, POU3F3, PPA1, PPIH, PRDX1, PRDX6, PRRC2A, PRSS21, PRSS37, PRSS56, PSIP1, PSKH2, PTCHD1, PTPRC, PTPRF, QNG1, QRICH1, QRSL1, RAB17, RAB23, RAB36, RAB6B, RAB6D, RAB7A, RAET1G, RALY, RASL10B, RAVER2, RBAK, RETREG3, RGS12, RIC1, RND1, RNF19A, RNF2, RNGTT, RRP9, RUNDC3A, RXRB, S100A2, S100G, SDCBP2, SEC16A, SENP1, SERINC4, SERTAD4, SEZ6L2, SFXN4, SLC25A39, SLC26A5, SLC35E1, SLC36A2, SLC61A1, SLC8A3, SLCO1C1, SMG5, SMIM18, SNAI1, SNCA, SNX33, SOAT1, SORD, SORL1, SPATA24, SPMIP4, SRF, SRRT, SSR3, SSU72, STK16, SULF2, SUPT20HL2, SYNPR, TAAR1, TAF1B, TAF1C, TAF2, TARS1, TAS2R42, TAS2R7, TCEAL7, TCF24, TCTA, TET3, TFPT, THY1, TMEM121B, TMEM14B, TMEM186, TMEM200A, TMEM273, TMEM82, TMEM86A, TMEM9, TMSB15B, TNFRSF10D, TOX2, TRIM22, TRIM28, TSHZ1, TTC5, TUBE1, TVP23C, TXNRD3, UBA5, UBA7, UBE2D3, UBE2H, UGT8, ULK2, UNC50, VAT1, VCL, VIPR1, WDR72, WFDC10B, WFDC11, WFDC9, WIPF1, WNT5A, WRN, WTAP, WWP1, ZNF496, ZNF543, ZNF551, ZNF568, ZNF616, ZNF669, ZNF689, ZNF837, ZNF846, ZPBP, ZSCAN23, ZWINT

Column: oncotarget-15-28585-s003.docx-0-Gene
Genes (408): AASDHPPT, ABHD14A, ADAM12, AHCYL1, AHSA1, AICDA, ALYREF, AMIGO2, ANKEF1, ANKRD17, ANP32A, AP1S3, ARL1, ARL2BP, ARL4C, ATE1, ATG4A, ATP5F1D, ATP6AP1, ATRX, B9D2, BACH2, BAK1, BAP1, BCOR, BDNF, BEX3, BMAL2, BMP2K, BPTF, BRD1, C4BPB, C6orf136, CALML4, CAMK2G, CAPRIN2, CARS2, CATSPER4, CCDC152, CCNB1, CCNH, CCNT1, CD1C, CDC42EP2, CDIPT, CDK12, CDK13, CDK15, CELF3, CENPV, CEPT1, CFAP144, CFAP184, CHD8, CHMP7, CHST7, CKB, CLEC5A, CLPB, CLPP, CLSTN1, CLTB, CLUH, CMAS, CMSS1, CNOT7, CNOT8, CNST, CNTD1, COA7, COL27A1, COPS2, COQ5, CPTP, CREB1, CSK, CSNK1E, CSNK1G1, CSNK2A2, CST4, CTBP1, CUBN, CUL4B, CYP2S1, CYSLTR2, DARS2, DAXX, DAZ1, DAZ2, DAZ4, DCAF11, DCUN1D2, DDX27, DDX28, DERA, DGAT1, DIXDC1, DMAC2L, DNAJC25, DNAJC9, DNLZ, DNTTIP1, DPEP3, DRD2, DUSP14, EDC4, EIF2AK4, EIF2B4, EIF4E2, EIPR1, ELOVL6, EML2, ERCC5, ETFDH, EZH1, F3, FAF2, FAM161B, FAM216A, FANCA, FANCD2, FASTK, FASTKD4, FBXW5, FCHO1, FHOD3, FLRT3, GALR2, GCKR, GCN1, GJA3, GLB1, GLI4, GMEB1, GMNN, GNA11, GNAS, GNPNAT1, GPI, GPX5, GRHL2, GRIPAP1, GTPBP2, GUK1, HBG2, HERC6, HEXIM1, HGD, HOMEZ, HPN, HSF1, HTR3D, IBA57, ID3, IFIT2, IHO1, IKZF2, INTS12, ITGB3BP, ITM2C, ITPA, JADE2, KCNE4, KCNK18, KDM6B, KIAA0586, KICS2, KIF11, KLHL14, KMT2D, KPTN, KRTAP4-6, KRTAP6-3, L2HGDH, LATS2, LBX1, LBX2, LDB1, LHX2, LIPK, LRRC47, LRRC52, LYSMD1, MAD2L2, MAL, MANBA, MAPK1, MBTPS1, MBTPS2, MC5R, MCM8, MCM9, METTL17, MGP, MLST8, MNX1, MOBP, MOG, MORN2, MRPL58, MS4A6A, MTHFD1L, MTHFR, MTIF3, MTMR4, MYEOV, NACC1, NANS, NARS2, NDUFA5, NDUFAF3, NDUFAF6, NDUFB1, NDUFB10, NDUFB5, NDUFS1, NECTIN1, NEDD1, NELFB, NEMF, NFRKB, NFU1, NGLY1, NIPSNAP3A, NKTR, NSD1, NUBPL, NUDCD1, NUDT5, ODC1, OR11L1, OR2F1, OR4P4, OR5AK2, OR5I1, ORM2, OSCP1, OSR2, OTUB1, OTX2, P3H3, PADI6, PAG1, PARS2, PCDHB5, PCGF1, PDLIM1, PDLIM5, PFDN2, PGP, PHF5A, PHTF2, PICALM, PIGN, PIK3R2, PINX1, PJVK, PKHD1, PMAIP1, PNPO, POLG, PPHLN1, PPP1CC, PPP1R37, PPP2R2A, PPP3CA, PRIMPOL, PRPS1, PRRC1, PSTPIP2, PTDSS1, PTPN13, QKI, R3HDM4, RANBP1, RBFA, RBM8A, RBMX, RCC2, RDX, REEP5, RHOA, RIF1, RIMS2, RNASE6, RNASE9, RNMT, RPIA, RPL36, RPS13, RSPH3, RSRC2, RTCB, RTTN, RUNX1, RWDD1, S100A13, SACS, SCAI, SCAP, SCO2, SEC14L6, SEC24D, SELENOI, SETD1B, SFPQ, SGF29, SHB, SHMT2, SIPA1L2, SKP2, SLC2A2, SLC5A3, SLX4, SMARCD1, SNRPD1, SOST, SP3, SPIN1, SPMAP2, SRM, SSH2, STAMBP, STK39, STRADB, STRIP2, SUPT16H, SUPT20H, SUPT7L, SWI5, SYT12, TAF5L, TAF6L, TARM1, TBC1D10C, TCF12, TCF3, TCF4, TCOF1, TENT4B, TESC, TEX261, TEX29, TEX55, TGFBR3, THAP9, THNSL1, TICAM1, TIMM50, TMED10, TMEM187, TMEM208, TMEM266, TMPO, TNFAIP3, TNFRSF13C, TNFSF11, TPRX1, TRIAP1, TRIM77, TRIP12, TRMT10A, TSNARE1, TUBB1, TUBB3, TUBG1, TXNIP, TXNL4B, UBAP2L, UBE2N, UBE3A, UBE3D, UFM1, UGP2, UGT1A9, USP5, VASP, VDAC1, VEZT, VPS33A, WARS2, WDR1, WDR26, WDR70, WNT10B, WNT3, WWC3, YLPM1, YPEL5, YWHAE, ZBTB10, ZBTB44, ZC3H7A, ZFY, ZKSCAN7, ZNF200, ZNF211, ZNF280D, ZNF430, ZNF451, ZNF461, ZNF486, ZNF536, ZNF708, ZNF709, ZNF831, ZSCAN20, ZSWIM5
